Paper: PMC4742197
Gene lists read by software from the paper's tables and supplementary files (Rummagene). Names were converted to human gene symbols, whatever the organism studied; row order is not kept.

Column: oncotarget-06-36587-s002.xlsx-Table_S3-Table_S3_Junctions_used_as_input_to_the_STAR_aligner; oncotarget-06-36587-s002.xlsx-Table_S3-Unnamed_1; oncotarget-06-36587-s002.xlsx-Table_S4-Table_S4_Number_of_aligned_reads_to_input_junctions_as_determined_by_the_STAR_aligner; oncotarget-06-36587-s002.xlsx-Table_S4-Unnamed_4
Caption: demultiplexing, trimming away 5′ RACE adapter sequences, and quality assurance, 12.6 million pairs remained (**Table S1**)
Genes (21): NINJ2, CA6, VNN1, FABP7, BPIFA2, MUC15, COLGALT2, LY6D, FGF12, SLC38A11, S100A2, GUCY1A2, SOHLH2, ACY3, BAAT, IL11, SNAP25, MOGAT1, SLC22A2, HOXC12, KLK7

Column: oncotarget-06-36587-s002.xlsx-Table_S5-Table_S5_Primers_used_in_the_RACE_amplification_of_target_genes; oncotarget-06-36587-s002.xlsx-Table_S5-Unnamed_1
Caption: demultiplexing, trimming away 5′ RACE adapter sequences, and quality assurance, 12.6 million pairs remained (**Table S1**)
Genes (28): BPIFA2, MOGAT1, NINJ2, SOHLH2, INA, BAAT, SLC22A2, LYPD3, GUCY1A2, MASP2, KRT24, KLK7, ASPRV1, GUSB, FGF12, S100A2, SNAP25, MUC15, ACY3, TCF7L2, HOXC12, IL11, LY6D, SLC38A11, COLGALT2, CA6, VNN1, FABP7

Column: oncotarget-06-36587.nxml--Gene_symbol; oncotarget-06-36587.nxml--Ensembl_ID
Caption: As positive controls for fusion gene detection by RACE-seq, we included TCF7L**2**  Fusion transcripts detected by the RACE-seq approachVTI1ATCF7L2VWA2DHX35CASZ1
Genes (27): KRT24, CA6, NINJ2, FGF12, LYPD3, BAAT, SNAP25, SOHLH2, S100A2, MOGAT1, HOXC12, LY6D, SLC22A2, MASP2, TCF7L2, VNN1, GUCY1A2, COLGALT2, ACY3, ASPRV1, BPIFA2, KLK7, SLC38A11, FABP7, IL11, MUC15, INA

Column: oncotarget-06-36587.nxml--Gene_A
Caption: As positive controls for fusion gene detection by RACE-seq, we included TCF7L**2**  Fusion transcripts detected by the RACE-seq approachVTI1ATCF7L2VWA2DHX35CASZ1
Genes (5): TCF7L2, CASZ1, VTI1A, VWA2, DHX35
